Paper: PMC6356568
Gene lists read by software from the paper's tables and supplementary files (Rummagene). Names were converted to human gene symbols, whatever the organism studied; row order is not kept.

Column: genes-10-00004-s001.docx-0-Gene_Name
Caption: Click here for additional data file
Genes (131): ACTL7B, ADCY9, APC2, ARHGEF16, ATG2A, ATP5F1D, BHMT, BICRAL, C19orf38, CACHD1, CAPS, CARD9, CCKBR, CILP2, CKM, CLEC4G, CNN1, COL5A3, COMP, COXFA4L2, CPS1, CPT1C, CPZ, CREB3L3, CTSH, CTSZ, CUX2, DAPK3, DHRS13, DLGAP1, DMRTC2, DNAH10, DNM1, DPEP3, DPP9, DSCAML1, EIF1, EPHA8, ETV2, F2, FBXO44, FIBCD1, FOXA2, FSTL4, FZD5, GCHFR, GFOD1, GIPC1, GNPTAB, GREB1, HOXB1, HPD, HSD17B1, HTR6, IGDCC4, IL11, ITPKB, KAZN, KCNN3, KCNQ4, KRI1, LENG1, LHFPL4, LRG1, LTBR, MEIS2, MEX3B, MGME1, MKNK2, MN1, MPP4, MYBPC3, MYT1L, NBEAL2, NFIX, NIBAN3, NKPD1, NLGN2, NLRP3, NXNL2, ODAD3, OSGIN1, OXT, PCDHA1, PDLIM2, PDZD7, PGBD2, PICK1, PLEKHA4, PRDM12, PTGIR, PYY, RASGRF1, RASIP1, RIN2, RIPOR1, RLN3, RUNDC1, SBNO2, SDC1, SEMA4B, SEMA6B, SERPINA11, SETBP1, SFN, SLC5A8, SLC7A10, SNX5, SPHK2, SPTB, STAT3, SYNE1, SYNPO2L, SYT5, THOC1, TLE6, TMC4, TMUB2, TP73, TREML1, TRIP10, TSPYL5, UBE4B, USP2, VPS13B, VWA7, WIZ, YJU2, ZFPM1, ZNF385C, ZNF775

Column: genes-10-00004-s001.docx-1-Gene_Name
Caption: Click here for additional data file
Genes (87): A1BG, ABCB9, ABCD1, ABLIM2, APBA1, ARFRP1, ARHGAP25, ASGR1, ASIC3, B4GALNT3, BCL2L10, BTG4, C10orf105, C6orf136, CCDC106, CCDC142, CELF3, CHD5, CIMIP1, CMBL, COL5A1, CSF3, CYP21A2, DENND4B, DNAJB1, DOCK4, DOLK, EDN3, EFEMP2, ETV4, EXOC3L4, FAM117A, FAM131A, FGD2, FZR1, GARNL3, GAS2L1, GOT1L1, GPATCH2, GPR37L1, GRB10, GSTO1, HGFAC, ICMT, IFI30, IL12RB1, INPP5D, KCND2, KCNF1, KCNH6, KLHL40, KLHL41, LAMP3, LRRC24, MAB21L4, MAL, MAP2K2, MAP2K5, MPIG6B, MRNIP, MTCL1, PAXX, PCDHA5, PIK3CD, PLD6, PPP1R18, PROM2, RBM38, RGR, RLBP1, SAPCD1, SEMA4G, SH3TC2, SHROOM1, SNCG, SOX15, SPEN, SPMAP2, SRSF3, STAB2, TFR2, TICAM1, TMED1, TOPAZ1, TTC31, U2AF2, ZCCHC3
